Paper: PMC8261504 (part 177 of 183)
Source: Rummagene, which extracts columns of genes from supplementary tables. Genes are given as human symbols even where the study used another organism, and not in the table's order.

Column: ADVS-8-2101458-s006.xlsx-S_Table_8_1_TCGA-Unnamed_1008
Caption: Supporting Table 8.1  Click here for additional data file
Genes (29): ACOT7, ANKLE2, ATAD2, CASP9, CLCN5, ELAC2, EMX1, GABRB1, GAR1, HSPA4, KCNK4, LRRC8A, M1AP, MAP4K1, MICU1, MRM2, NADK, NCKAP1, NFKB1, PDRG1, PREX1, PSENEN, SETDB1, TCEAL1, TNFSF15, UGT1A1, VDAC2, ZNF561, ZWILCH

Column: ADVS-8-2101458-s006.xlsx-S_Table_8_1_TCGA-Unnamed_1009
Caption: Supporting Table 8.1  Click here for additional data file
Genes (29): ACBD6, AKIRIN2, AQP1, BMP7, CHST8, DNAJC14, FKBP5, GNG11, HMGA2, IRF2, KCNK12, LIN9, MMEL1, MTCL2, NUP54, PDGFC, POP4, PPARG, RBM44, RBX1, RPL5, TAGLN, TET2, TMEM150A, TMEM41B, TNFSF18, TRMT61B, TUBB4B, USP3

Column: ADVS-8-2101458-s006.xlsx-S_Table_8_1_TCGA-Unnamed_1010
Caption: Supporting Table 8.1  Click here for additional data file
Genes (28): CA12, CALM1, CD24, CD8A, DNAJC9, FBL, FGF13, GSX2, H4C9, HEATR1, MT2A, MYOM1, NPM3, RAMP1, RIPOR2, ROCK2, RUSC1, SCN4B, SKAP1, SLC30A5, SLCO2B1, SRSF3, SSTR1, TCTN3, TNFSF4, TRDMT1, UBE2M, USH1C

Column: ADVS-8-2101458-s006.xlsx-S_Table_8_1_TCGA-Unnamed_1011
Caption: Supporting Table 8.1  Click here for additional data file
Genes (29): ASB1, CCDC160, CFAP43, DUSP2, FAM114A2, FAM24B, FGF10, FOXF2, HBEGF, KHDRBS1, LY6D, MLXIPL, NGRN, NMB, NUP88, PCSK2, PLAGL2, PUS7, RAG1, RBL1, RGS4, RIDA, SFT2D3, TBC1D9, TNFSF8, UCP2, VLDLR, YEATS4, ZNF35

Column: ADVS-8-2101458-s006.xlsx-S_Table_8_1_TCGA-Unnamed_1012
Caption: Supporting Table 8.1  Click here for additional data file
Genes (28): ACP1, ACSL4, CD34, CSRP2, CTSL, DCLRE1C, DHRS3, GAPVD1, GBP5, KLF17, KPNA2, LPAR6, LRRTM1, LYG2, ME1, MYT1L, NIPSNAP1, OR2A4, PRMT2, PTBP3, PUS7, RBP4, RPS15, SIRAL2, TMEM71, TNFSF9, UPB1, VTN

Column: ADVS-8-2101458-s006.xlsx-S_Table_8_1_TCGA-Unnamed_1013
Caption: Supporting Table 8.1  Click here for additional data file
Genes (29): AKAP19, BARD1, CAST, CFAP299, CYRIA, DMRT3, ELF4, FERMT3, GMPR, IDH3A, KCNAB3, LRP3, LRRC23, MINDY1, MT3, NDUFV2, NFATC3, NUDCD1, PABIR2, PRCP, R3HDM4, RHOBTB3, RNF149, SP100, THAP12, TOR1A, TPO, ULBP2, ZNF184

Column: ADVS-8-2101458-s006.xlsx-S_Table_8_1_TCGA-Unnamed_1014
Caption: Supporting Table 8.1  Click here for additional data file
Genes (26): ADAMTS15, C11orf52, CD55, DUSP12, FZD2, KIN, LGALS9, LRP4, LRRC56, MEIS1, MOB4, OIP5, PACC1, PER1, PGD, PLA2G15, PSMC1, PTPRE, RBM7, SHOX2, SHROOM2, SLC36A1, TNFAIP3, TTC32, VEGFA, ZNF217

Column: ADVS-8-2101458-s006.xlsx-S_Table_8_1_TCGA-Unnamed_1015
Caption: Supporting Table 8.1  Click here for additional data file
Genes (27): ADRA1B, ATF3, BCAS2, CAB39, CDYL, ERBB2, GALNT2, GAS1, IMMP2L, KY, MALL, MAN1C1, MPDU1, NDUFB10, POLR2D, PROM1, PSMB4, PTPRR, RBKS, SAMD4B, SAPCD1, TBCE, TGFBR2, URI1, VCAM1, VEGFB, ZFYVE28

Column: ADVS-8-2101458-s006.xlsx-S_Table_8_1_TCGA-Unnamed_1016
Caption: Supporting Table 8.1  Click here for additional data file
Genes (27): ABCD4, ATL2, B3GNT5, BTBD7, CEP192, DSC2, ENTPD5, FER, GNL3, GOLGA4, KCNA4, KIF18B, MACROH2A2, PAGR1, PLIN3, POR, PPIL2, PTMA, PTPN6, RGMB, SLITRK3, SNX1, STX10, SUGCT, TMEM191B, TMEM26, VEGFC

Column: ADVS-8-2101458-s006.xlsx-S_Table_8_1_TCGA-Unnamed_1017
Caption: Supporting Table 8.1  Click here for additional data file
Genes (26): ALDH3A2, BDKRB2, COQ8A, CP, ELOA, FA2H, FSCN1, GLRA3, GNE, GPR171, GTF2F2, H3C6, HOOK2, KNL1, MAD2L2, MAP4K3, NOAZFP, PHLDB1, PRMT2IP, PSMC6, SYT7, TIMM17A, TMEM86B, TTYH2, VWC2, ZNF850

Column: ADVS-8-2101458-s006.xlsx-S_Table_8_1_TCGA-Unnamed_1018
Caption: Supporting Table 8.1  Click here for additional data file
Genes (28): AHR, CENPH, EGFL7, ERBIN, FBXL5, FKBP5, GPR26, GPR75, HGSNAT, KCNS2, LDHA, LGMN, NIFK, NRP2, ONECUT2, PNN, PTGES3, PVALB, RBL2, RBPJ, SLC38A5, STUB1, TCF3, TPM3, TRIM2, UBAP2, VWC2L, ZBTB48

Column: ADVS-8-2101458-s006.xlsx-S_Table_8_1_TCGA-Unnamed_1019
Caption: Supporting Table 8.1  Click here for additional data file
Genes (28): C2orf42, CA4, DIS3L, EEIG2, FTH1, GSTA3, GSTT2, LDHA, MRPL19, MTHFD2, MYCBP, MYNN, NCAM2, NEB, NTN4, PCDHB16, PITX3, PLLP, SLC4A2, SOX14, SRSF8, STMN2, TAF11, TCTN2, TRA2A, TSTD2, VPS72, WFIKKN1

Column: ADVS-8-2101458-s006.xlsx-S_Table_8_1_TCGA-Unnamed_1020
Caption: Supporting Table 8.1  Click here for additional data file
Genes (29): ALOX15, AMD1, BNC1, BTG2, CCNH, CD52, CYP1A1, DRD5, F10, GANC, GFI1, NCAN, NCOA4, NR2F2, PABPN1, PAIP2B, PIGQ, PRDM8, RPRM, RPS29, SLC7A1, SNRPD3, STN1, TMEFF1, UBE2T, UBXN4, WFIKKN2, YBX1, ZKSCAN7

Column: ADVS-8-2101458-s006.xlsx-S_Table_8_1_TCGA-Unnamed_1021
Caption: Supporting Table 8.1  Click here for additional data file
Genes (29): ATF4, ATP6V1H, BMI1, CCDC148, CYP26B1, EFCAB11, FOXE1, GRIA3, HK2, HSD11B1L, IFNGR1, KDELR3, KLK5, MMP2, NADK, NMI, OMG, P4HA2, PCNX3, PDE10A, POLR1D, PSME3IP1, RAD51, SLC49A4, SSBP4, STC2, UBE3A, UROD, WIF1

Column: ADVS-8-2101458-s006.xlsx-S_Table_8_1_TCGA-Unnamed_1022
Caption: Supporting Table 8.1  Click here for additional data file
Genes (29): ACYP2, ADAMDEC1, ARK2N, ASCC3, ASH1L, CD302, CNOT1, ELOVL5, ERI2, EXOC6B, FGF11, GTSE1, HACD4, HOXD10, HS3ST3B1, IPO7, ITPR2, MKX, MTFMT, PAICS, PCLAF, PTPRO, RBM4B, SDS, SHISAL2A, SIRT7, UBXN8, UST, WNT1

Column: ADVS-8-2101458-s006.xlsx-S_Table_8_1_TCGA-Unnamed_1023
Caption: Supporting Table 8.1  Click here for additional data file
Genes (29): ACAN, ADORA2B, ANAPC16, CSF2RB, DARS1, DQX1, EARS2, FBN2, GEMIN2, GUCY2D, HAGH, INPP5A, LGALS3, LLPH, LY96, MOCOS, NINJ1, PDLIM7, PITX3, PRR5L, RBMS1, RCC1, RNASEH2B, SF3B3, SOX6, SRP72, TONSL, TRA2A, WNT10A

Column: ADVS-8-2101458-s006.xlsx-S_Table_8_1_TCGA-Unnamed_1024
Caption: Supporting Table 8.1  Click here for additional data file
Genes (27): ATL1, ATP5F1B, CMTM1, EEF2, FOXO3, GCG, INSIG2, ISOC1, MAP3K3, ME2, MON2, NEUROG2, NF2, NFATC2, NOL12, NT5E, PAK1IP1, PCID2, RHOD, RNPEPL1, RSPRY1, SHISA9, TRABD2A, TRIM36, UBXN2B, WNT10B, YEATS4

Column: ADVS-8-2101458-s006.xlsx-S_Table_8_1_TCGA-Unnamed_1025
Caption: Supporting Table 8.1  Click here for additional data file
Genes (29): ANXA3, ARID5B, BLOC1S5, C1orf21, CLINT1, CMTM4, CRADD, FXN, GABRA2, GEN1, GINS1, IFIT3, IGF1R, JPT1, NOC4L, PCGF2, PDE11A, PPP1R1B, RNF103, RWDD1, SLC28A1, SMARCAD1, ST6GALNAC5, TRHDE, TRIM29, UNC5B, VARS1, WNT11, ZWINT

Column: ADVS-8-2101458-s006.xlsx-S_Table_8_1_TCGA-Unnamed_1026
Caption: Supporting Table 8.1  Click here for additional data file
Genes (29): ADGRA3, ASB2, CACNB2, CALCR, CDC40, CDH1, CNTNAP5, DDX18, GTF2H4, IRS1, KRCC1, LGR5, LRRC56, MTHFD1, NPAT, OPA1, PHF14, POLR1C, PPARD, SASH3, SH3BP5, SPIN1, SYP, TUBGCP3, WNT16, ZBTB16, ZNF106, ZNF785, ZSWIM2

Column: ADVS-8-2101458-s006.xlsx-S_Table_8_1_TCGA-Unnamed_1027
Caption: Supporting Table 8.1  Click here for additional data file
Genes (28): AIMP2, ARAP1, CCNDBP1, CDC40, COL5A2, DACH2, EXOSC9, FAM217B, HBA1, KPNA3, LAMP5, LPIN1, MAGOHB, MMP23B, NEURL3, NISCH, NSA2, PML, POGLUT2, PPP1CB, PTPRH, RALGPS1, SIX1, SREBF1, SSBP1, UBE2N, WNT2, ZBTB48

Column: ADVS-8-2101458-s006.xlsx-S_Table_8_1_TCGA-Unnamed_1028
Caption: Supporting Table 8.1  Click here for additional data file
Genes (28): ALMS1, ANKRD9, ATP5PD, C1orf56, CATSPERT, DLX5, GALNT18, GAPVD1, GSTM3, INHBB, KRR1, LGALS3, LYG1, MEN1, NABP1, PISD, PLXNC1, PPP1R12C, RAB40C, RPP30, SNU13, SP6, SWAP70, TTC3, UBE2L3, USP47, WNT2B, ZC3H4

Column: ADVS-8-2101458-s006.xlsx-S_Table_8_1_TCGA-Unnamed_1029
Caption: Supporting Table 8.1  Click here for additional data file
Genes (28): ABCA2, AFF3, ALDOA, ANKMY1, CACNA1D, CDC7, COL1A1, CPNE7, ISG20L2, MAP3K1, MRPL28, NCBP1, NPIPB3, NTNG2, PRKAB1, RAPH1, RBM34, RNF128, SIM2, TCERG1L, THY1, TPX2, TXN, WDR41, WNT16, WNT3, ZDHHC20, ZNF175

Column: ADVS-8-2101458-s006.xlsx-S_Table_8_1_TCGA-Unnamed_1030
Caption: Supporting Table 8.1  Click here for additional data file
Genes (26): APOA1, C1QL3, CADPS, CNDP2, CREG2, CRYGC, DDX59, DYNLL1, EFHB, GLS2, GMFB, HELZ2, HOXD8, INTS10, INTS7, LMNA, NRGN, PSMG1, PTP4A2, SEH1L, SERPINE2, SULT2B1, TEDC1, TELO2, WNT3A, XIAP

Column: ADVS-8-2101458-s006.xlsx-S_Table_8_1_TCGA-Unnamed_1031
Caption: Supporting Table 8.1  Click here for additional data file
Genes (28): BZW1, C2CD4A, CAMK2A, CAST, CFAP74, CHCHD7, CLDN23, CREBZF, CRYGB, DIP2A, FBLN7, GNAL, GPAM, HMGXB4, LIN54, LMO4, MS4A10, MTLN, NARS2, NKX2-8, NRG2, PLD2, POFUT3, RAD1, THADA, URM1, USP10, WNT4

Column: ADVS-8-2101458-s006.xlsx-S_Table_8_1_TCGA-Unnamed_1032
Caption: Supporting Table 8.1  Click here for additional data file
Genes (27): ACADL, ADAMTS18, ANXA11, ATF3, C9orf40, CLCC1, CSF1, FADS1, GATA2, GTF2B, HOXC9, HOXD3, LYPLA2, METTL6, PFDN1, PREB, RAP2B, SKI, SOX13, SPTLC2, STK10, TCEANC2, TFAM, TOPBP1, TRIM47, TTPA, WNT5A

Column: ADVS-8-2101458-s006.xlsx-S_Table_8_1_TCGA-Unnamed_1033
Caption: Supporting Table 8.1  Click here for additional data file
Genes (27): ANKRD44, BAG3, CAPZA1, CDX1, COX20, EPB41L2, FARP1, FGFR4, GPX1, HDAC3, HMGB2, INSYN1, KLF4, NR4A3, NUDT1, PAX8, PIAS2, PKN3, PLEKHG6, PSMB11, RNF128, RPS21, SEZ6L, SLFN12L, TNP1, WNT5B, YWHAE

Column: ADVS-8-2101458-s006.xlsx-S_Table_8_1_TCGA-Unnamed_1034
Caption: Supporting Table 8.1  Click here for additional data file
Genes (28): ABCA13, ACTB, AQP5, BHMT, BRCA1, C2orf76, CKS1B, DDAH1, EGR4, FBN2, FEV, FGF13, FYN, GPATCH8, IL1RAP, MLLT3, NPM3, PLEKHF1, PTOV1, RASA3, RBL1, RIPPLY3, RP9, STXBP3, TAP1, TK1, TMEM109, WNT6

Column: ADVS-8-2101458-s006.xlsx-S_Table_8_1_TCGA-Unnamed_1035
Caption: Supporting Table 8.1  Click here for additional data file
Genes (28): AKIRIN2, B3GALT4, BARX2, CFAP65, CLCN5, CLTB, CNKSR2, DDX60L, DHX9, DIPK2A, EPB41, GLYAT, H2AZ2, LASP1, LRCH3, MGME1, MKKS, ORC2, PIGP, RSAD2, SMAD2, SYT2, TFCP2L1, TPP1, UCHL5, VPS37B, VSX1, WNT7A

Column: ADVS-8-2101458-s006.xlsx-S_Table_8_1_TCGA-Unnamed_1036
Caption: Supporting Table 8.1  Click here for additional data file
Genes (28): ANK1, BIN1, CARHSP1, CD59, CDC40, CDIPT, CDX2, CLIC2, COMP, IGSF8, IHH, ISCU, MAP3K2, MAPT, MTHFD1, MTRFR, NAP1L1, PLXNC1, RNASEH2A, RPL39L, RREB1, SGCD, SHISA9, SLC30A3, SMS, SP100, SPI1, WNT7B

Column: ADVS-8-2101458-s006.xlsx-S_Table_8_1_TCGA-Unnamed_1037
Caption: Supporting Table 8.1  Click here for additional data file
Genes (28): ACE, AMMECR1L, ANAPC11, CAB39, CCNL2, CDK2, CHN1, CIRBP, COMMD3, DCK, DENND3, FAM163A, GJB2, H4C13, HELLS, HEY1, MYBL1, NELFA, NMT1, PANX1, PRIM2, PRLR, RESP18, RGS13, SMARCAL1, SPRY1, SSBP4, WNT8A

Column: ADVS-8-2101458-s006.xlsx-S_Table_8_1_TCGA-Unnamed_1038
Caption: Supporting Table 8.1  Click here for additional data file
Genes (27): ADCY7, ANKRD30BL, ATF5, BAX, CD38, CDC42EP3, CHAF1B, CNPY4, COLEC12, CRYBA4, ECD, EFNB3, ENTPD2, HAPLN1, HSPA14, INS, LRCH2, LRRN1, NGEF, NIN, PEX2, PSMG4, SLC35D3, TNFRSF19, TNPO1, TPI1, WNT8B

Column: ADVS-8-2101458-s006.xlsx-S_Table_8_1_TCGA-Unnamed_1039
Caption: Supporting Table 8.1  Click here for additional data file
Genes (26): AARS1, ADGRE1, C22orf23, CCL26, CEBPG, CLMB, CPNE3, DCAF6, FCGR2A, FXR2, GAST, GBX2, IFIH1, KLF7, NAA38, NOTCH1, PDE1B, POLG2, PPP1R13L, RFK, ROBO3, SLC1A2, TBC1D14, WNT9A, ZNF493, ZNF517

Column: ADVS-8-2101458-s006.xlsx-S_Table_8_1_TCGA-Unnamed_1040
Caption: Supporting Table 8.1  Click here for additional data file
Genes (25): CLBA1, CLN3, COL6A3, CRYZ, CTCF, EIF3D, EPHB3, FBLN7, HOXA7, IL13, ILF2, ISLR, OAZ2, PARD3, PINK1, PSMB7, REST, RNF5, RPL22, SCN9A, SIRPA, SLC5A5, SRSF9, UBL4A, WNT9B

Column: ADVS-8-2101458-s006.xlsx-S_Table_8_1_TCGA-Unnamed_1041
Caption: Supporting Table 8.1  Click here for additional data file
Genes (24): AMZ1, AOPEP, ATIC, BGLAP, DBP, DENND1C, E2F6, FOXD3, GLDC, GPAA1, GPR37L1, IDI1, ISG20, ITPK1, MNX1, PAPPA, PPP1R1A, PTHLH, PWWP3B, RPIA, SCN7A, SYN1, TTLL9, XCL1

Column: ADVS-8-2101458-s006.xlsx-S_Table_8_1_TCGA-Unnamed_1042
Caption: Supporting Table 8.1  Click here for additional data file
Genes (24): AAMDC, ABCC1, AGO2, CDKL3, CTTNBP2NL, DOK6, DYNLL1, FLI1, HIGD1A, ITM2C, LTBP3, MST1, MTMR10, NBPF11, RALA, RBM34, RPS6KB2, SHISA6, SLC25A30, SSTR4, STK39, TPD52L2, UBE2G1, XCL2

Column: ADVS-8-2101458-s006.xlsx-S_Table_8_1_TCGA-Unnamed_1043
Caption: Supporting Table 8.1  Click here for additional data file
Genes (24): AQP12A, ARF3, C19orf12, CHN1, DCTD, DENND4A, EDEM1, GALR3, GATM, IRF2BP2, KRT1, LRFN2, NSUN7, P3H3, PAPLN, PSMB9, PWP1, SERPINA4, TNS1, TTYH1, TWIST2, XPC, ZFP91, ZKSCAN4

Column: ADVS-8-2101458-s006.xlsx-S_Table_8_1_TCGA-Unnamed_1044
Caption: Supporting Table 8.1  Click here for additional data file
Genes (24): ATF2, ATP1B3, BLK, DEFB125, ESPL1, ETNK1, GRM7, KCNF1, LHX6, LMNB1, MCCC2, NID2, P3H3, PFKFB3, PPARGC1B, PTPRM, SMAD1, SNORC, STAR, TCEAL6, TFAP2E, TNK1, VCP, WNT7B

Column: ADVS-8-2101458-s006.xlsx-S_Table_8_1_TCGA-Unnamed_1045
Caption: Supporting Table 8.1  Click here for additional data file
Genes (23): APOC1, BNIP3L, CBFB, COX7A2L, DHRS9, DUSP22, FBXO25, GRB2, ICAM5, ISL1, KAT2B, KIDINS220, NFE2L2, NRN1, PON1, PRKAR1A, PRMT5, RAD51C, SOX12, TET2, TMEM131L, WNT3A, ZBTB33

Column: ADVS-8-2101458-s006.xlsx-S_Table_8_1_TCGA-Unnamed_1046
Caption: Supporting Table 8.1  Click here for additional data file
Genes (25): AGRN, BCAS1, CA2, CASP6, CCL4, CYP26B1, DBI, DPF3, DRC3, FADS3, HLCS, HTRA1, KCTD1, LMAN2, NOS2, OTP, PPP2R5E, RPS15A, SLC7A2, STX16, TGM6, TIMM23, UPF3B, ZNF385B, ZNF593

Column: ADVS-8-2101458-s006.xlsx-S_Table_8_1_TCGA-Unnamed_1047
Caption: Supporting Table 8.1  Click here for additional data file
Genes (24): ATP5PO, BHLHE40, CARTPT, CD72, CWC22, EDNRA, EVA1C, FBXO7, GRM1, NEURL2, NPTX1, OIP5, PALM2AKAP2, RBMS1, RGS20, RPS21, RPUSD1, SEMA6D, SLC4A11, SLC9A6, TRIB1, UBE2S, VAX1, ZNF844

Column: ADVS-8-2101458-s006.xlsx-S_Table_8_1_TCGA-Unnamed_1048
Caption: Supporting Table 8.1  Click here for additional data file
Genes (25): ANLN, ASCL1, CA10, CAP1, CCDC50, CERS6, CLEC7A, CPB1, DNMT1, EMP1, GSN, NACA, PSMC3IP, RPA3, SIX3, SMAD9, SRP19, TBCD, TCF20, TFPI, TMEM106B, TMEM239, TNFAIP8, USP31, ZNF134

Column: ADVS-8-2101458-s006.xlsx-S_Table_8_1_TCGA-Unnamed_1049
Caption: Supporting Table 8.1  Click here for additional data file
Genes (25): AKAP10, ARHGEF12, BUB3, CADM1, CMTM2, FANCA, FERMT1, FUCA1, GPR180, HMGA2, HOXA1, HSPA12B, IRF2BPL, LYPLA1, MET, PDCD6IP, PDHA1, PNLDC1, SLC8A3, STAT4, TREML2, TSEN15, UBALD2, WNT6, ZPR1

Column: ADVS-8-2101458-s006.xlsx-S_Table_8_1_TCGA-Unnamed_1050
Caption: Supporting Table 8.1  Click here for additional data file
Genes (24): CA10, CLUL1, COL6A3, DDIT3, DMWD, ELK3, FKBP3, HPSE, IKZF2, IMMT, KLHL23, LIPG, MAFF, MUC2, MYRF, NIPA1, PLEKHA6, RHAG, RPL5, RUBCNL, SNX18, SYT5, TEAD2, UGT1A5

Column: ADVS-8-2101458-s006.xlsx-S_Table_8_1_TCGA-Unnamed_1051
Caption: Supporting Table 8.1  Click here for additional data file
Genes (25): ATP2B3, BATF3, BIN3, BNIP3, CHRDL1, CLK3, CXCR1, DBF4, ELAC2, FAXDC2, GAB3, HOXC4, KIF20B, LYN, MYO16, RAB3A, RILPL1, RIOK3, RPL29, RPL31, SLC66A3, SNAP25, STYK1, UBA2, UTP4

Column: ADVS-8-2101458-s006.xlsx-S_Table_8_1_TCGA-Unnamed_1052
Caption: Supporting Table 8.1  Click here for additional data file
Genes (24): ABCC5, BMP3, CCN4, CNEP1R1, COPS7B, DCTN4, F2R, FUBP1, FYN, GLB1L, HOGA1, KPNA2, MDH1, MPPE1, MT1M, MTX2, NSDHL, PPP1R14C, PRDX1, RBBP8, RECQL4, SUZ12, TEKT2, TRMT6

Column: ADVS-8-2101458-s006.xlsx-S_Table_8_1_TCGA-Unnamed_1053
Caption: Supporting Table 8.1  Click here for additional data file
Genes (22): BMP7, CAP2, CENPL, CYRIB, EPHA4, INPP5B, MASTL, MX2, PAX1, PER1, PPAT, PRSS22, PSPC1, RGS10, STAU2, SYT13, TARBP1, TDRD10, TM7SF3, TMEM106C, WDR36, ZCCHC17

Column: ADVS-8-2101458-s006.xlsx-S_Table_8_1_TCGA-Unnamed_1054
Caption: Supporting Table 8.1  Click here for additional data file
Genes (23): ARID2, ARPP19, ATP7A, BPIFB4, CNN2, CYP2A13, DUSP9, IRX3, LCE3C, MAP3K20, NPC1, OGFRL1, OLFML2B, PAFAH1B3, PDE6D, PLCG2, RNASEH2A, SLC37A4, SPCS1, STAT6, SUPT20H, TNIP1, UBN1

Column: ADVS-8-2101458-s006.xlsx-S_Table_8_1_TCGA-Unnamed_1055
Caption: Supporting Table 8.1  Click here for additional data file
Genes (23): ACSS2, BHLHE41, COL1A2, EED, FBLN1, G3BP1, GLTP, GLUD1, GPM6B, GYG1, HP1BP3, IQCC, MSANTD2, NBEA, NUF2, POPDC1, PRTN3, PYY, RNF4, SPAST, TARS2, TRMT11, USP40

Column: ADVS-8-2101458-s006.xlsx-S_Table_8_1_TCGA-Unnamed_1056
Caption: Supporting Table 8.1  Click here for additional data file
Genes (22): C5AR1, CD70, DRC9, ENDOD1, FBXL7, FGFR1, GASK1B, GRK6, KCTD11, MAP2K2, MATR3, NRAS, NRSN2, PPP1R16B, PSMB6, RMC1, SEMA4D, SPAG4, ST8SIA2, TBX20, ZNF225, ZSCAN9

Column: ADVS-8-2101458-s006.xlsx-S_Table_8_1_TCGA-Unnamed_1057
Caption: Supporting Table 8.1  Click here for additional data file
Genes (23): ANXA9, ARHGAP28, C20orf141, CASP12, COXFA4L2, FAIM2, MCF2L, MYL9, NASP, NRIP3, NUP98, PLSCR1, PPP1R12A, PPP6C, PROP1, RBMX2, RPS15A, SMARCD1, STARD4, TECPR1, UGDH, WIPI2, ZMYND15

Column: ADVS-8-2101458-s006.xlsx-S_Table_8_1_TCGA-Unnamed_1058
Caption: Supporting Table 8.1  Click here for additional data file
Genes (23): ACTL6B, APBA3, BLNK, CYBB, DAAM2, DCTN4, DENND2C, FRMD3, GABPA, GNMT, GNRH2, HCLS1, INPP1, ITM2B, MAD2L1, PPWD1, PTGER2, PYGO2, SAMHD1, SNAPC5, SPMIP6, TGFBR3, ZNF124

Column: ADVS-8-2101458-s006.xlsx-S_Table_8_1_TCGA-Unnamed_1059
Caption: Supporting Table 8.1  Click here for additional data file
Genes (22): ADGRL2, AKR1B10, ATXN2L, BMP2, CANX, CPD, DLL4, FICD, GNA12, H2AC11, H4C8, KATNB1, KCNJ4, KIF15, LY86, MLLT11, PGK1, PPP1R16B, PRKAG3, TUB, UBE2O, ZDBF2

Column: ADVS-8-2101458-s006.xlsx-S_Table_8_1_TCGA-Unnamed_1060
Caption: Supporting Table 8.1  Click here for additional data file
Genes (23): ATF1, ATP5F1C, C2CD4A, C6orf136, CCN5, CD44, CDCA7, CENPF, DDX51, DRAP1, EN2, FA2H, GDPD5, GPR15LG, H2AJ, KPNB1, MAPK8IP3, METTL5, NAE1, OLFML2B, PLCB1, RAB11A, SLC20A2

Column: ADVS-8-2101458-s006.xlsx-S_Table_8_1_TCGA-Unnamed_1061
Caption: Supporting Table 8.1  Click here for additional data file
Genes (23): ANP32A, ATP6V0D1, CSF1R, EMILIN2, FERD3L, HHIP, ITPA, JTB, LPAR5, LTBP2, MAP2K6, NOTCH4, PDGFC, PSIP1, PTPN1, RGCC, SGK2, SLC24A2, SLC25A24, SLC31A1, SPTLC3, UBL5, WFDC2

Column: ADVS-8-2101458-s006.xlsx-S_Table_8_1_TCGA-Unnamed_1062
Caption: Supporting Table 8.1  Click here for additional data file
Genes (19): ABCC1, AK2, ATAD5, CD48, CEP126, CNRIP1, CTRC, EPCAM, FOXJ1, GRB14, HMGA1, MINPP1, PLEKHG3, PPP2R1B, SLC25A24, UNC5CL, UQCC1, URM1, WDR1

Column: ADVS-8-2101458-s006.xlsx-S_Table_8_1_TCGA-Unnamed_1063
Caption: Supporting Table 8.1  Click here for additional data file
Genes (22): CASQ2, CBR3, CDH23, CPNE1, DEFB115, DRC4, ELOVL4, EMB, FSCN2, HOMER2, HOXC6, ING4, ITGA7, LYRM9, MORF4L2, NCAN, NECTIN3, NUSAP1, RPL13, TBC1D1, THOC1, ZNF37A

Column: ADVS-8-2101458-s006.xlsx-S_Table_8_1_TCGA-Unnamed_1064
Caption: Supporting Table 8.1  Click here for additional data file
Genes (23): ANKRD46, APP, CACNG8, CCDC157, CDK13, CSNK1G2, CTNNBL1, ETAA1, GBP4, ITCH, NFATC3, NTRK2, PCK1, PIAS2, PLAC8, PTRH1, ROR2, RPA1, RRP1B, TNP1, UBE2QL1, XRN1, YWHAE

Column: ADVS-8-2101458-s006.xlsx-S_Table_8_1_TCGA-Unnamed_1065
Caption: Supporting Table 8.1  Click here for additional data file
Genes (22): CCDC125, CCDC74B, CIMIP1, CLN8, CLSTN3, CUX1, DDX47, GHR, MAB21L1, MLKL, ORC3, PPRC1, PRDX3, RPS6KA6, SPC25, TESK2, TP53INP2, UGGT1, USP34, VAMP2, VDR, XG

Column: ADVS-8-2101458-s006.xlsx-S_Table_8_1_TCGA-Unnamed_1066
Caption: Supporting Table 8.1  Click here for additional data file
Genes (22): ABCA7, ABCC8, ADAM23, ARF4, ARX, ATP13A3, BRINP3, DEGS1, DHODH, FKBP9, GAB2, HILPDA, MKKS, NPM1, PHF20, PRLHR, SMPD3, TNRC6B, TUBB6, UPF1, ZNF708, ZNF831

Column: ADVS-8-2101458-s006.xlsx-S_Table_8_1_TCGA-Unnamed_1067
Caption: Supporting Table 8.1  Click here for additional data file
Genes (22): APOBEC3B, CCNT2, COX6C, DUS2, EDN3, ELF3, EPB41L1, FUCA2, H3C1, KIT, LHX3, MGST3, MRPL48, PCOLCE2, PLK4, SEMA4F, SRSF2, SUOX, TLCD2, UBXN8, UCN, YWHAB

Column: ADVS-8-2101458-s006.xlsx-S_Table_8_1_TCGA-Unnamed_1068
Caption: Supporting Table 8.1  Click here for additional data file
Genes (22): ABHD2, ALDH3A2, APLP2, CUL1, ETS1, ETS2, FZD6, GABPB1, KIDINS220, LBR, LIG3, MAP3K5, NOL4, PPM1A, SLC17A9, SLC7A8, SRD5A1, TCP1, TNFAIP6, TRIM7, UBAC2, ZNF215

Column: ADVS-8-2101458-s006.xlsx-S_Table_8_1_TCGA-Unnamed_1069
Caption: Supporting Table 8.1  Click here for additional data file
Genes (22): ASS1, BIRC7, CCDC22, CD244, CDKN3, FGD3, FGR, GUK1, H4C2, IFT20, IQCH, ISL2, NCAPG, NCAPH, PIGP, PLEKHA1, POLH, RPL37A, SACK1D, SDHAF1, SLC30A1, UBE2E3

Column: ADVS-8-2101458-s006.xlsx-S_Table_8_1_TCGA-Unnamed_1070
Caption: Supporting Table 8.1  Click here for additional data file
Genes (23): FCGR2A, FRMD5, GPR65, GTF2A1, HHATL, HSPH1, NFS1, NR2F1, OAZ2, OGA, REEP6, RFTN2, RRAS, S1PR4, SCN2B, SLC8A2, SPATA18, SPINT4, ST8SIA1, STIL, SV2B, TMEM65, TPD52L2

Column: ADVS-8-2101458-s006.xlsx-S_Table_8_1_TCGA-Unnamed_1071
Caption: Supporting Table 8.1  Click here for additional data file
Genes (23): ABHD16B, CAD, CCDC80, CDS1, DYNC1LI1, ELMOD1, EMP1, FGB, FIGLA, HS3ST3B1, HTRA2, KLHL12, LOXHD1, ME2, MPHOSPH6, MYCN, NPAS4, OSBPL9, PCIF1, RDH10, TPST1, ZKSCAN1, ZNHIT6

Column: ADVS-8-2101458-s006.xlsx-S_Table_8_1_TCGA-Unnamed_1072
Caption: Supporting Table 8.1  Click here for additional data file
Genes (23): AZGP1, BPIFA2, CAB39L, CEBPB, CFAP298, CHML, COPS2, DIRAS3, GOLGA7B, GTF3C6, HEY1, IFI16, LARGE1, MAJIN, NONO, ONECUT1, RNF111, SCRT2, SELENOW, SIKE1, THEMIS2, TSPAN33, UXT

Column: ADVS-8-2101458-s006.xlsx-S_Table_8_1_TCGA-Unnamed_1073
Caption: Supporting Table 8.1  Click here for additional data file
Genes (21): ACOT9, AGBL4, ASTN2, CCND1, CDK19, DDX17, ELAVL4, EP400, HDAC9, KATNBL1, KLHL27, MRPL19, MYADM, NRXN1, PMAIP1, SIRPD, STAT4, TOP3A, TSHZ2, TSLP, VRK1

Column: ADVS-8-2101458-s006.xlsx-S_Table_8_1_TCGA-Unnamed_1074
Caption: Supporting Table 8.1  Click here for additional data file
Genes (23): ANAPC2, ARHGEF18, B3GAT2, BMF, CDC50A, CUL4B, FOXK2, FTSJ1, HAGH, HEXB, ICMT, IMPA2, IRF3, NFE2L2, NUDT4, OTX1, PFDN4, PLXNA1, POLR1A, SIRPG, SLC10A4, TTC39B, UBA7

Column: ADVS-8-2101458-s006.xlsx-S_Table_8_1_TCGA-Unnamed_1075
Caption: Supporting Table 8.1  Click here for additional data file
Genes (21): AP4S1, BACH1, CHRNB4, CLCN3, COA8, COX7A2, CSTF2, CTCF, EVA1A, IHH, LAMC2, LONRF3, MIMS2, MTCH2, NME1, ORC2, SFN, SLC43A1, TRPM6, UBE2T, ZNF343

Column: ADVS-8-2101458-s006.xlsx-S_Table_8_1_TCGA-Unnamed_1076
Caption: Supporting Table 8.1  Click here for additional data file
Genes (19): ADAP1, BBS4, CD79A, FBLN7, GCH1, GTF2F2, KDM5A, LRP2, MT3, NBN, OGFRL1, RACGAP1, RPE, SLC44A3, SMC1B, TAMALIN, TBC1D10C, TLX2, UBXN1

Column: ADVS-8-2101458-s006.xlsx-S_Table_8_1_TCGA-Unnamed_1077
Caption: Supporting Table 8.1  Click here for additional data file
Genes (23): ACAD8, ADCY7, ADRA1D, ARHGAP25, CDK16, CRISPLD2, CRYL1, DLAT, FAM209A, GALNT16, GSC2, GTPBP1, JUP, LTN1, MCM3, MRPS15, NOCT, PLA2G7, PLS1, RAB9A, RGS2, RPP30, TPM3

Column: ADVS-8-2101458-s006.xlsx-S_Table_8_1_TCGA-Unnamed_1078
Caption: Supporting Table 8.1  Click here for additional data file
Genes (20): C1orf115, CBFA2T3, CTRL, DLK2, ENDOG, GGTLC1, HOXB2, NUDT22, PNO1, RAB11FIP1, RAPGEF1, RFC3, SKA3, SLBP, SLC35G1, SRP9, SYNE3, TIMM44, TTN, ZPR1

Column: ADVS-8-2101458-s006.xlsx-S_Table_8_1_TCGA-Unnamed_1079
Caption: Supporting Table 8.1  Click here for additional data file
Genes (21): BTN3A1, CLIC3, COL6A3, DBI, GLIS3, HAGH, HFE, INO80, KCNH2, KCNQ5, KIF15, KIF20A, MAP2K4, N4BP2L1, NFIC, PWP1, SERBP1, SS18L1, TK1, TMEM59L, URB2

Column: ADVS-8-2101458-s006.xlsx-S_Table_8_1_TCGA-Unnamed_1080
Caption: Supporting Table 8.1  Click here for additional data file
Genes (20): AIM2, ALOX12, ASB1, CPT2, CRMP1, ENPP4, FASTKD5, FERD3L, FRRS1, KANSL1, KIF20A, MTOR, RHBG, STIMATE, TC2N, TNNI1, TXNIP, VBP1, ZMYND8, ZNF771

Column: ADVS-8-2101458-s006.xlsx-S_Table_8_1_TCGA-Unnamed_1081
Caption: Supporting Table 8.1  Click here for additional data file
Genes (21): AIFM1, ATXN1L, DNAJC2, FMR1, H4C2, IGSF11, INAVA, IYD, MAP4, NAPA, OVOL2, OXSR1, PCNA, PNO1, PSMD8, RGS9, RTN2, SEMA3A, TEDC2, ZFPL1, ZIC5

Column: ADVS-8-2101458-s006.xlsx-S_Table_8_1_TCGA-Unnamed_1082
Caption: Supporting Table 8.1  Click here for additional data file
Genes (22): AFF1, AKR1B15, ATF5, CCT8, EXOC8, GRIN2C, HES1, ISG20L2, KIF1B, KLHL24, LDOC1, MORF4L1, NFIA, NKX2-2, PIK3C2B, PPP1R14C, PSMC3, RCCD1, TATDN2, TGM2, TMEM50A, ZNF622

Column: ADVS-8-2101458-s006.xlsx-S_Table_8_1_TCGA-Unnamed_1083
Caption: Supporting Table 8.1  Click here for additional data file
Genes (20): AURKA, BAIAP2, ELAVL2, FSTL1, GRID1, MCOLN2, NAPB, NEDD4L, P2RX5, PEX7, RCOR1, RNF146, SCLY, SNRPE, STK11, SUMO2, TNFAIP6, UBE4B, UNG, UST

Column: ADVS-8-2101458-s006.xlsx-S_Table_8_1_TCGA-Unnamed_1084
Caption: Supporting Table 8.1  Click here for additional data file
Genes (22): AHSG, ARF3, BGLAP, DEFB116, DPP10, EIF2S3, EMILIN3, FEM1B, H2BC21, KIF20B, KLHL13, MRPS31, MT3, MYL12B, NME1, PCNX1, PIAS2, RPL37, SEMA3B, VAPA, VCAM1, ZNF273

Column: ADVS-8-2101458-s006.xlsx-S_Table_8_1_TCGA-Unnamed_1085
Caption: Supporting Table 8.1  Click here for additional data file
Genes (20): AGO4, AGPS, CACNB4, CALM2, DONSON, HMGA1, HSPE1, MRE11, MTCL1, NKX2-1, NOP14, NUMA1, PJA1, PLAGL2, SAE1, SLC19A1, SLC25A15, TINAGL1, URB1, WFDC5

Column: ADVS-8-2101458-s006.xlsx-S_Table_8_1_TCGA-Unnamed_1086
Caption: Supporting Table 8.1  Click here for additional data file
Genes (21): ACTR2, BAG6, CDC6, CTNND2, ENTPD7, HNRNPD, KCNJ4, MSI2, OTULINL, POT1, PSMD3, PXMP4, RBM5, SNRNP48, SYBU, TBC1D31, TIPARP, TYROBP, UPF1, WDR44, WFDC6

Column: ADVS-8-2101458-s006.xlsx-S_Table_8_1_TCGA-Unnamed_1087
Caption: Supporting Table 8.1  Click here for additional data file
Genes (19): BCDIN3D, CCNK, CRLF1, GRID1, H2AC17, HNRNPM, IRF4, MINPP1, NADK2, NQO1, OASL, PAICS, PEX11A, RBBP9, SCG3, SPACA9, TMEM168, TUSC2, WFDC11

Column: ADVS-8-2101458-s006.xlsx-S_Table_8_1_TCGA-Unnamed_1088
Caption: Supporting Table 8.1  Click here for additional data file
Genes (20): APBB2, AURKB, BRPF1, C6orf136, CADM4, CDK18, CRIP1, ELOVL7, GGPS1, H3C1, HIF1A, IFNGR2, LSS, MAPKAP1, PTOV1, SRSF11, STAU1, TBK1, TNNC2, TNRC6C

Column: ADVS-8-2101458-s006.xlsx-S_Table_8_1_TCGA-Unnamed_1089
Caption: Supporting Table 8.1  Click here for additional data file
Genes (21): ARHGAP25, BCL3, DARS1, GABRB2, GABRG1, ITIH5, KCNB1, KDSR, LARP4, MAFB, MRPL20, NDE1, NUTF2, ODF2L, PEX6, PIGC, PLEKHG1, POLB, RPS9, SHMT2, ZKSCAN5

Column: ADVS-8-2101458-s006.xlsx-S_Table_8_1_TCGA-Unnamed_1090
Caption: Supporting Table 8.1  Click here for additional data file
Genes (21): ANK3, CACNB1, CHD6, COPS3, ELAVL1, FAM81A, FKBP1A, HNRNPA3, KCNG1, MED28, NHSL1, NIP7, NOCT, ORC5, OSBPL3, PFKM, PITPNM1, RPL23, SACM1L, SMG9, TBK1

Column: ADVS-8-2101458-s006.xlsx-S_Table_8_1_TCGA-Unnamed_1091
Caption: Supporting Table 8.1  Click here for additional data file
Genes (21): ADRB3, CEBPA, DIABLO, EIF2S3, ETS2, F8A1, FBXO2, FITM2, GSX1, ILF3, NMB, OSCP1, PRMT2, RBM38, RPS6KA2, RRBP1, SLC25A24, SYT9, TFRC, THYN1, TMEM183A

Column: ADVS-8-2101458-s006.xlsx-S_Table_8_1_TCGA-Unnamed_1092
Caption: Supporting Table 8.1  Click here for additional data file
Genes (21): CSNK2A2, DARS1, EVI2A, GPLD1, HLA-G, IFIH1, KIF11, MCOLN3, PARP12, SPATA2, SRP19, STMP1, STXBP3, SYNGR1, TK1, TMEM63A, UTP3, WDR25, ZBP1, ZNF326, ZNF92

Column: ADVS-8-2101458-s006.xlsx-S_Table_8_1_TCGA-Unnamed_1093
Caption: Supporting Table 8.1  Click here for additional data file
Genes (21): CEP164, CIB1, DGCR8, DNMBP, GFRA4, GUCY1A1, H2BC15, HBB, ITPKA, KDELR3, MAP1A, NEK4, NEMP1, PMEPA1, RBBP8NL, SERTAD3, SFTPB, SHROOM2, TMEM200C, TSNAX, VDAC1

Column: ADVS-8-2101458-s006.xlsx-S_Table_8_1_TCGA-Unnamed_1094
Caption: Supporting Table 8.1  Click here for additional data file
Genes (20): BAG1, CBX4, DAB2IP, GALM, HLF, HNRNPL, KDM7A, LDHA, LMNB1, MYC, NDUFAB1, PITX3, PPP6R3, PTK6, SERTAD1, SHMT1, TIMMDC1, TMEM52B, TRIM36, ZNF33B

Column: ADVS-8-2101458-s006.xlsx-S_Table_8_1_TCGA-Unnamed_1095
Caption: Supporting Table 8.1  Click here for additional data file
Genes (21): AASDHPPT, ACAT1, BRD1, CAPN14, DIDO1, FOXC1, FSD1, HEBP2, MGAT2, NDUFS1, OSBPL8, PLET1, PPP2R1B, RNASET2, RPP30, SLC6A12, SRP72, SYNPO, TCEAL1, TRIP4, UCKL1

Column: ADVS-8-2101458-s006.xlsx-S_Table_8_1_TCGA-Unnamed_1096
Caption: Supporting Table 8.1  Click here for additional data file
Genes (19): ADSS2, ALOX5, BASP1, CMAS, COL21A1, GPR4, HS3ST3B1, ID2, IFIT1, IL13, LXN, MEF2D, PHIP, PIKFYVE, POLD1, PWP1, RCN2, SERPINI1, SOX18

Column: ADVS-8-2101458-s006.xlsx-S_Table_8_1_TCGA-Unnamed_1097
Caption: Supporting Table 8.1  Click here for additional data file
Genes (20): ATP6V1A, CYP2C9, DCLK1, ENO2, GLIS2, GNAO1, GRM8, MAP3K7CL, PLAAT3, POLR1B, PPWD1, PRKDC, RGS19, RIF1, RPL30, TCF19, TMEM164, TUBB4B, WFS1, ZWILCH

Column: ADVS-8-2101458-s006.xlsx-S_Table_8_1_TCGA-Unnamed_1098
Caption: Supporting Table 8.1  Click here for additional data file
Genes (19): BECN1, CACNG3, CD14, CD180, CENPA, CREBZF, EIF2S2, EML2, GABRA3, IFNAR2, INTU, MED6, MTRR, PDS5B, SOS1, SRP72, STPG1, TRPV1, ZFPM1

Column: ADVS-8-2101458-s006.xlsx-S_Table_8_1_TCGA-Unnamed_1099
Caption: Supporting Table 8.1  Click here for additional data file
Genes (19): CALM3, CALML4, CERCAM, EFNA1, ELOVL1, ENOPH1, FANCC, FMO5, H2BC12, KATNA1, KIF21A, MSX2, PAK2, PPP1R8, RAC2, SH2B3, SMAP2, ZNF160, ZNF341
